Paper: PMC9333266
Gene lists read by software from the paper's tables and supplementary files (Rummagene). Names were converted to human gene symbols, whatever the organism studied; row order is not kept.

Column: v1.xml-Table_3-Target
Genes (9): MATN2 RTN4R LAYN MAPK11 KLK8 ESAM FABP3 DLL1 ROR1

Column: v1.xml-Table_4-Unnamed_0
Genes (46): EDA2R IL17F TNFSF15 RTN4R EPHA2 DNAJC19 ROR1 DLL1 EFNA5 CD55 SPARC TNFSF12 TNFRSF1B CCL14 COL18A1 IL18R1 UNC5C RGMB MATN2 CCL5 ANGPT1 CD300C EPHB6 TNFRSF21 MAPK11 CSF1 KLK8 HAVCR2 TNFRSF1A FABP3 ESAM NBL1 EPHB2 IL15RA IL1R1 FSTL3 CCL15 APP RELT PF4 TNFRSF19 NRXN1 FGF20 TGFBR3 LAYN EFNA4
